Source: Rummagene, which extracts columns of genes from supplementary tables. Genes are given as human symbols even where the study used another organism, and not in the table's order.

Genes (272): ABCB1, ABCC4, ABHD10, ACACA, ADK, ADRM1, AGRN, ANKLE2, AP1B1, APP, ARAP2, AREG, ARFGEF1, ASS1, ASXL1, ATP1B1, ATP2A2, ATP2A3, ATP2C1, ATRX, B4GALT6, BAALC, BAIAP3, BARX2, BCAT1, BCR, BTG3, BTN3A3, C9, CAVIN1, CCNG1, CD1E, CD200, CD34, CD3D, CD96, CD99, CDH16, CDH4, CEP170, CERS4, CETP, CHD1L, CHI3L1, CKB, CLIC4, CLMN, CSAD, CSN3, CTDSPL, CXCL2, CXCL8, CYP2E1, CYP4F2, CYTL1, DAB2, DAPK1, DBN1, DCUN1D4, DEPTOR, DHRS3, DMXL1, DNAH2, DNAJC12, DNTTIP2, DPT, DUSP14, EDN2, EEF1D, EFCAB6, EGFL7, EGR3, EIF2AK2, ELMO1, ENDOD1, EPS15, FAAP20, FAH, FAM171A1, FDFT1, FGFR1, FSCN1, GALNT1, GGT5, GLS, GNPTAB, GSDMB, GTPBP1, GTPBP3, H1-0, HACD1, HEMK1, HGF, HIF1A, HINT1, HIP1R, HMGN4, HNRNPA1, HPGD, HPGDS, HS2ST1, HSD17B12, HYAL2, ICOSLG, IER2, IFI16, IFI44, IFITM1, IL2RA, ISOC1, ITGAV, ITM2A, JAK1, KATNB1, KDM5B, KHDRBS1, KIFAP3, KIR3DL2, KLRK1, KMT2A, KRTAP5-8, KTN1, LAMA5, LAMB2, LAMC3, LAX1, LEPROTL1, LGALS3BP, LGR5, LHFPL2, LOXL1, LRRC8B, LRRN2, LUZP1, LYRM1, MACF1, MACIR, MAN1A1, MANSC1, MAPRE2, MAST4, MATR3, MCF2L, MCTP2, MDK, METAP1, MGAT5, MMP2, MN1, MPL, MRC1, MROH7, MRPS2, MRPS22, MSMB, MUC4, MYH11, MYO5C, MYRF, N4BP2L2, NAA16, NBL1, NEDD4, NET1, NHERF2, NIT2, NME4, NME5, NONO, NPM1, NPR3, NR2F2, NTRK2, NUDT11, NUP50, OLA1, OLFM4, P2RX3, PDCD4, PDIA5, PEX3, PGF, PIGP, PITPNB, PMAIP1, PML, POLE, POU4F1, PPL, PPP1R16B, PRF1, PRKCH, PRKCQ, PTGIR, PTHLH, PTP4A3, PTPN14, PTPRCAP, PYCR1, RAB11A, RALGDS, RANBP2, RASL10A, RBPMS, RHOH, RIPOR1, RPL36, RPP40, RPS6KA2, RUNX1, RUNX1T1, SCN2A, SERP1, SERPINE2, SESN1, SINHCAF, SIPA1L1, SLC12A4, SLC17A9, SLC18A2, SLC24A3, SLC7A1, SMIM8, SMYD2, SORL1, SPARC, SPRY1, SRI, ST18, STAM, STAP1, STAT4, STAT5A, STAT5B, STK32B, STOM, SUPV3L1, SYNCRIP, TBXA2R, TEAD4, TEX10, TEX11, TFPI, TGFB1I1, TGFBR2, TGFBRAP1, TIE1, TM4SF1, TMEM268, TNFRSF21, TNFRSF25, TNFRSF4, TNPO2, TPD52, TRH, TRIM16, TRIM24, TRMT1, TSPAN7, TTC3, UBE2E1, UBR5, USP34, VAV3, VGLL4, WASF1, WDR59, WWC3, YES1, ZNF16, ZNF544, ZNF85
Column: mmc2.xlsx-eTable_14_Gene_sets-MULLIGHAN_MLL_SIGNATURE_2_DN

Genes (2244): A2M, A4GALT, AAAS, AAMP, AARS1, ABCB6, ABCF1, ABHD14B, ABHD17A, ABL1, ABLIM1, ABTB1, ACADVL, ACAP3, ACIN1, ACKR3, ACO2, ACTA2, ACTB, ACTC1, ACTG1, ACTG2, ACTN1, ACTN4, ACTR1A, ACTR1B, ACTR2, ADAM15, ADAM33, ADAMTS1, ADAMTSL4, ADAR, ADARB1, ADD1, ADH1B, ADH5, ADIPOR1, ADISSP, ADM, ADRM1, AEBP1, AGPAT1, AGPAT2, AHCY, AHCYL1, AHNAK, AHSA1, AIP, AKAP1, AKAP12, AKAP17A, AKAP8L, AKIRIN1, AKR1B1, AKR7A2, AKT1, ALAS1, ALDH1B1, ALDH2, ALDH9A1, ALDOA, ALKBH5, ALKBH7, ANAPC13, ANAPC16, ANAPC5, ANGPTL2, ANKRD10, ANKS1A, ANKZF1, ANO6, ANP32B, ANTXR1, ANTXR2, ANXA1, ANXA11, ANXA2, ANXA5, ANXA6, ANXA7, AOC3, AOX1, AP1B1, AP2A1, AP2B1, AP2M1, AP2S1, AP3D1, AP3S1, APBB1, APEH, APEX1, APH1A, API5, APLP2, APMAP, APOD, APOE, APOL1, APP, APRT, AQP1, AQP3, ARAF, ARCN1, ARF1, ARF3, ARF4, ARF5, ARFGAP2, ARFGAP3, ARGLU1, ARHGAP1, ARHGAP10, ARHGDIA, ARHGDIB, ARHGEF1, ARHGEF17, ARHGEF25, ARL2, ARL6IP1, ARL6IP4, ARL6IP5, ARL8A, ARL8B, ARLN, ARPC1A, ARPC1B, ARPC2, ARPC3, ARPC4, ASAH1, ASS1, ATF4, ATF6B, ATG4B, ATIC, ATL3, ATN1, ATP1A1, ATP1B3, ATP2A2, ATP2B4, ATP5F1A, ATP5F1B, ATP5F1C, ATP5F1D, ATP5F1E, ATP5MC1, ATP5MC2, ATP5ME, ATP5MF, ATP5MG, ATP5MK, ATP5PB, ATP5PD, ATP5PF, ATP5PO, ATP6AP1, ATP6AP2, ATP6V0B, ATP6V0C, ATP6V0D1, ATP6V0E1, ATP6V1E1, ATP6V1F, ATP6V1G1, ATRAID, ATXN10, ATXN2L, AUP1, AURKAIP1, AXL, AZIN1, B2M, B4GALT1, BABAM1, BAD, BAG2, BAG3, BAG6, BAMBI, BANF1, BAP1, BASP1, BBLN, BCAM, BCAP31, BCAT2, BCL2L1, BCL2L2, BCL6, BCL7B, BDH2, BECN1, BET1L, BEX4, BGN, BHLHE40, BIN1, BLOC1S1, BLVRA, BLVRB, BMERB1, BNIP3L, BOD1, BOK, BRD2, BRK1, BSG, BST2, BTBD2, BTBD6, BTF3, BTG1, BTG2, BZW2, C11orf58, C11orf68, C11orf96, C12orf57, C19orf53, C1QA, C1QB, C1QBP, C1QC, C1R, C1RL, C1S, C3, C6orf62, C6orf89, C7, CAB39, CACNA1H, CALCOCO1, CALCOCO2, CALD1, CALHM2, CALM1, CALM2, CALM3, CALR, CALU, CAMK1, CAMK2G, CAMK2N1, CAMLG, CAMTA2, CANX, CAP1, CAPN1, CAPN2, CAPNS1, CAPZA1, CAPZB, CASC3, CASQ2, CAST, CAT, CAV1, CAVIN1, CAVIN2, CAVIN3, CBX3, CBX6, CBX7, CCAR2, CCDC107, CCDC124, CCDC47, CCDC69, CCDC85B, CCN1, CCN2, CCND2, CCNDBP1, CCNG1, CCNI, CCNL1, CCNL2, CCS, CCT2, CCT3, CCT4, CCT5, CCT6A, CCT7, CCT8, CD151, CD163, CD164, CD248, CD2BP2, CD44, CD46, CD59, CD63, CD68, CD74, CD81, CD9, CD99, CDC123, CDC16, CDC25B, CDC34, CDC37, CDC42, CDC42BPB, CDC42EP1, CDC42SE1, CDC50A, CDIPT, CDK2AP2, CDK4, CDK5RAP3, CDK9, CDKN1A, CDKN1B, CDKN1C, CDV3, CEBPB, CEBPD, CENPB, CENPT, CERS2, CES1, CETN2, CFD, CFH, CFL1, CHCHD10, CHCHD2, CHD3, CHD4, CHKB, CHMP1A, CHMP2A, CHMP4A, CHMP4B, CHMP5, CHTF8, CIAO2B, CIB1, CIRBP, CISD3, CITED2, CIZ1, CKB, CLASRP, CLDN5, CLEC3B, CLIC1, CLIC4, CLINT1, CLIP3, CLK1, CLK2, CLPP, CLPTM1, CLPTM1L, CLSTN1, CLTA, CLTB, CLTC, CLU, CLUH, CMPK1, CNBP, CNN1, CNN2, CNN3, CNOT12, CNPPD1, CNPY3, COA3, COL16A1, COL18A1, COL1A1, COL1A2, COL3A1, COL4A1, COL4A2, COL4A5, COL5A2, COL6A1, COL6A2, COL6A3, COLGALT1, COMMD6, COMMD7, COPA, COPB1, COPB2, COPE, COPG1, COPRS, COPS6, COPS7A, COPZ1, COQ9, CORO1B, CORO1C, CORO6, COX14, COX4I1, COX5A, COX5B, COX6A1, COX6B1, COX6C, COX7A1, COX7A2, COX7C, COX8A, COXFA4, CPNE1, CPSF1, CPSF7, CRAT, CREB3, CREBZF, CREG1, CRIP2, CRISPLD2, CRTAP, CRTC2, CRY2, CRYAB, CS, CSDE1, CSF1, CSNK1A1, CSNK1D, CSNK1E, CSNK2B, CSPG4, CSRNP1, CSRP1, CSRP2, CST3, CSTB, CTDNEP1, CTDSP1, CTDSP2, CTNNA1, CTNNB1, CTNND1, CTSA, CTSB, CTSD, CTSF, CTSK, CTSL, CTSZ, CTTN, CUEDC2, CUL1, CUTA, CUTC, CWC15, CXCL14, CXXC1, CYB5B, CYB5R3, CYBRD1, CYC1, CYGB, CYP27A1, CYP4B1, CZIB, DAD1, DAP, DAPK3, DARS1, DAZAP1, DAZAP2, DBI, DBN1, DBNDD2, DCAF8, DCN, DCTN1, DCTN2, DCXR, DDAH2, DDB1, DDIT3, DDIT4, DDOST, DDRGK1, DDX1, DDX17, DDX23, DDX24, DDX39B, DDX3X, DDX3Y, DDX42, DDX5, DDX56, DEGS1, DEK, DEPP1, DES, DGCR2, DGCR6L, DHPS, DHRS2, DHRS3, DHRS7, DHX38, DHX9, DKK3, DLST, DMPK, DMTF1, DNAJA1, DNAJB1, DNAJB2, DNAJC4, DNAJC8, DNASE2, DNM2, DNPEP, DPF2, DPM1, DPM3, DPP7, DPT, DPYSL2, DPYSL3, DRAP1, DSTN, DTX3, DUS1L, DUSP1, DUSP23, DUSP3, DVL1, DVL3, DYNC1H1, DYNC1I2, DYNC1LI2, DYNLL1, DYNLRB1, DYNLT1, E2F4, ECE1, ECH1, ECHDC2, ECHS1, ECI2, EDC4, EDF1, EEF1A1, EEF1B2, EEF1D, EEF1G, EEF2, EEIG1, EFCAB14, EFEMP1, EFEMP2, EFHD2, EGFL7, EGFL8, EGLN2, EGR1, EHBP1L1, EHD2, EI24, EID1, EIF1, EIF1B, EIF2A, EIF2B1, EIF2B4, EIF2B5, EIF2D, EIF2S2, EIF2S3, EIF3A, EIF3B, EIF3D, EIF3E, EIF3F, EIF3G, EIF3H, EIF3I, EIF3K, EIF3L, EIF4A1, EIF4A2, EIF4A3, EIF4B, EIF4EBP1, EIF4EBP2, EIF4EBP3, EIF4G1, EIF4G2, EIF4H, EIF5, EIF5A, EIF5B, EIF6, ELAC2, ELN, ELOVL1, EMC2, EMC4, EMC7, EMD, EMILIN1, EML3, EMP3, ENG, ENO1, ENO2, ENSA, EPAS1, EPHX1, EPS8, ERAL1, ERCC3, ERGIC3, ERH, ERLEC1, ERP29, ERRFI1, ESAM, ESD, ESYT1, ESYT2, ETF1, ETFA, ETS2, EWSR1, EXOC7, EXOSC10, EZH1, EZR, F13A1, F3, FABP4, FADS3, FAM107A, FAM114A1, FAM120A, FAM168B, FAM193B, FAM20C, FAM32A, FAM3A, FAM50A, FASTK, FAU, FBL, FBLIM1, FBLN1, FBLN2, FBLN5, FBRS, FBXL5, FBXO32, FBXO7, FBXW4, FBXW5, FCGRT, FDFT1, FERMT2, FGFR1, FH, FHIP2B, FHL1, FHL3, FIBP, FIS1, FKBP10, FKBP1A, FKBP2, FKBP3, FKBP4, FKBP5, FKBP8, FKBP9, FLII, FLNA, FLNB, FLNC, FLOT1, FLOT2, FMOD, FN1, FNBP1, FNBP4, FOS, FOSL2, FOXF1, FSTL1, FSTL3, FTH1, FTL, FURIN, FUS, FXYD1, FXYD5, FXYD6, FZD7, G6PC3, G6PD, GABARAP, GABARAPL1, GABARAPL2, GABBR1, GADD45A, GADD45B, GADD45GIP1, GAK, GANAB, GAPDH, GAS6, GBA2, GBP2, GDE1, GDF15, GDI1, GDI2, GEM, GET3, GGT5, GHITM, GIGYF1, GINM1, GIPC1, GJA1, GLG1, GLO1, GLUD1, GLUL, GLYR1, GNA11, GNAI2, GNAS, GNB1, GNB2, GNG11, GNG12, GNG5, GNL3, GNPTG, GNS, GOLGA2, GOLGA8A, GOLPH3, GORASP2, GOT2, GPAA1, GPC1, GPD1L, GPI, GPNMB, GPR108, GPS1, GPS2, GPX1, GPX2, GPX3, GPX4, GRAMD1A, GRB2, GRINA, GRN, GSDMD, GSN, GSTK1, GSTO1, GSTP1, GTF2F1, GTF3A, GTF3C6, GTPBP6, GUCD1, GUK1, GYG1, GYPC, H1-0, H1-10, H1-2, H2AZ1, H2AZ2, H3-3B, HADHA, HADHB, HAUS4, HAX1, HBB, HCFC1R1, HDAC1, HDAC3, HDAC7, HDGF, HDLBP, HERPUD1, HES1, HEXB, HGS, HIBADH, HIF1A, HIF3A, HIGD1A, HIGD2A, HINT1, HK1, HLA-A, HLA-B, HLA-C, HLA-DPA1, HLA-DRA, HLA-DRB1, HLA-E, HMG20B, HMGB1, HMGB2, HMGN1, HMGN2, HMGN3, HMGN4, HNRNPA1, HNRNPA2B1, HNRNPA3, HNRNPAB, HNRNPC, HNRNPD, HNRNPDL, HNRNPF, HNRNPH1, HNRNPH2, HNRNPH3, HNRNPK, HNRNPL, HNRNPM, HNRNPU, HNRNPUL1, HNRNPUL2, HP1BP3, HRAS, HSD17B10, HSD17B11, HSD17B4, HSF1, HSF4, HSP90AA1, HSP90AB1, HSP90B1, HSPA1A, HSPA1B, HSPA5, HSPA8, HSPA9, HSPB1, HSPB6, HSPB7, HSPB8, HSPD1, HSPE1, HSPG2, HTATSF1, HTRA1, HTRA3, IARS2, ID1, ID2, ID3, ID4, IDH2, IDH3B, IDH3G, IDS, IER2, IER3, IFI16, IFI27, IFI30, IFITM1, IFITM2, IFITM3, IFNGR1, IGBP1, IGFBP2, IGFBP3, IGFBP4, IGFBP5, IGFBP6, IGFBP7, IK, IL17RC, IL1R1, IL4R, IL6ST, ILF2, ILF3, ILK, ILRUN, IMMT, IMPA2, IMPDH1, IMPDH2, ING4, INO80B, INPPL1, INTS3, IPO5, IPO7, IQGAP1, IRAG1, IRAK1, IRF2BP2, IRF2BPL, IRF3, IRF9, ISCU, ISLR, IST1, ITGA5, ITGA7, ITGB1, ITGB5, ITIH5, ITM2B, ITM2C, ITPKB, JAG1, JAK1, JAM3, JMJD8, JOSD2, JPH2, JTB, JUN, JUNB, JUND, KANK1, KANK2, KARS1, KAT2A, KDELR1, KDELR2, KDM1A, KDM5D, KEAP1, KHDRBS1, KHSRP, KIAA1191, KIAA2013, KIF1C, KIF5B, KLF15, KLF2, KLF4, KLF6, KLF9, KLHDC3, KLHDC8B, KLHL21, KPNB1, KRCC1, KRT13, KRT19, KRT8, KTN1, KXD1, LAMA4, LAMA5, LAMB1, LAMB2, LAMC1, LAMP1, LAMTOR1, LAMTOR4, LAMTOR5, LAPTM4A, LAPTM5, LARP1, LDAF1, LDB1, LDHA, LDHB, LDOC1, LENG8, LEPROT, LGALS1, LGALS3, LGALS3BP, LGMN, LHFPL6, LIMA1, LIMS2, LITAF, LMAN2, LMBRD1, LMF2, LMNA, LMOD1, LPP, LRP1, LRP10, LRRC32, LRRC8A, LRRFIP1, LSM14A, LSM2, LSM7, LTA4H, LTAP1, LTBP3, LTBP4, LTBR, LUC7L, LUC7L2, LUC7L3, LUM, LY6E, LYPLA2, LZTS2, M6PR, MAF1, MAFF, MAFK, MAGED2, MAGEF1, MAMDC2, MAN1A1, MAN2B1, MAN2C1, MANBAL, MAOA, MAP1LC3A, MAP1LC3B, MAP2K2, MAP3K6, MAP4, MAP7D1, MAPK3, MAPK8IP3, MAPKAPK2, MAPRE1, MARCKS, MARCKSL1, MAST2, MAT2A, MATN2, MAX, MBD6, MBNL1, MBTPS1, MCAM, MCL1, MCM7, MCRS1, MDH1, MDH2, MEA1, MED15, MED25, MEF2D, METAP1, MFAP4, MFF, MFGE8, MFN2, MGP, MICAL1, MICOS13, MIDN, MIEN1, MIMS2, MINK1, MKNK2, MKRN1, MLEC, MLF2, MLLT1, MLLT6, MLXIP, MMADHC, MMP14, MMP2, MOB1A, MOB2, MOGS, MORF4L1, MORF4L2, MPC1, MPHOSPH8, MPST, MPZL1, MRFAP1, MRFAP1L1, MRGPRF, MRPL10, MRPL12, MRPL18, MRPL20, MRPL24, MRPL28, MRPL3, MRPL33, MRPL34, MRPL38, MRPL41, MRPL49, MRPL51, MRPL9, MRPS18B, MRPS21, MRPS24, MRPS26, MRPS34, MRPS5, MSL1, MSN, MSRB3, MT1E, MT1X, MT2A, MTA1, MTA2, MTCH1, MTFR1L, MTIF3, MTPN, MTURN, MUSTN1, MVP, MXD4, MXRA7, MXRA8, MYADM, MYC, MYG1, MYH11, MYH9, MYL12A, MYL12B, MYL6, MYL9, MYLK, MYO1C, MYOF, MYZAP, MZT2B, NAA10, NAA38, NAB2, NACA, NAP1L1, NAP1L4, NAPA, NARS1, NBL1, NBR1, NCBP2, NCK2, NCOA4, NCOR2, NCS1, NCSTN, NDFIP1, NDN, NDRG1, NDRG2, NDUFA1, NDUFA13, NDUFA6, NDUFA7, NDUFA8, NDUFAB1, NDUFAF3, NDUFB1, NDUFB10, NDUFB11, NDUFB3, NDUFB4, NDUFB7, NDUFB8, NDUFB9, NDUFS2, NDUFS4, NDUFS5, NDUFS8, NDUFV1, NDUFV2, NEDD8, NELFB, NELFCD, NELFE, NENF, NET1, NEU1, NEXN, NFATC4, NFE2L1, NFE2L2, NFIC, NFIL3, NFIX, NFKBIA, NGRN, NHERF2, NHP2, NIBAN1, NIBAN2, NID1, NIPSNAP2, NISCH, NKTR, NLGN2, NME2, NME3, NME4, NMT1, NNMT, NOB1, NOC2L, NOL7, NOLC1, NONO, NOP10, NOP53, NOP58, NOTCH3, NPC2, NPDC1, NPEPL1, NPEPPS, NPM1, NPTN, NQO1, NR1D1, NR1H2, NR2F1, NR2F2, NR4A1, NRBP1, NRBP2, NSA2, NSMF, NT5C, NT5C3B, NT5DC2, NTAN1, NUCB1, NUCKS1, NUCLEOLIN, NUDC, NUMA1, NUPR1, NUTF2, NXF1, NXN, OAT, OAZ1, OAZ2, OCIAD1, ODC1, OGA, OGDH, OGT, OLFML3, OPTN, OS9, OSER1, OSR1, OST4, OSTC, OSTF1, OTUB1, OTUD5, OXA1L, P2RX1, P4HB, PA2G4, PABPC1, PABPC4, PABPN1, PACSIN2, PAF1, PAFAH1B1, PAGR1, PALLD, PAM, PAPOLA, PARK7, PARL, PARM1, PARP6, PARVA, PAXX, PBX2, PBXIP1, PCBD1, PCBP1, PCBP2, PCBP4, PCED1A, PCNA, PCNP, PCOLCE, PCP4, PDAP1, PDCD4, PDCD5, PDCD6IP, PDGFRA, PDGFRB, PDHB, PDIA3, PDIA4, PDIA6, PDK4, PDLIM1, PDLIM3, PDLIM4, PDLIM7, PEA15, PEBP1, PEF1, PEPD, PER1, PERP, PEX14, PEX19, PFDN1, PFDN2, PFDN5, PFKL, PFKP, PFN1, PFN2, PGAM1, PGD, PGK1, PGLS, PGM5, PGRMC1, PGRMC2, PHB1, PHB2, PHC2, PHF1, PHF10, PHLDA3, PHPT1, PI16, PI4KB, PIAS3, PICALM, PIEZO1, PIH1D1, PIK3IP1, PILRB, PIM1, PIM3, PIP4P1, PIP5K1C, PITHD1, PITPNA, PITPNB, PITX1, PJA2, PKD1, PKDCC, PKIG, PKM, PKN1, PLA2G2A, PLAT, PLD3, PLEC, PLEKHM2, PLEKHO1, PLIN2, PLIN3, PLIN4, PLN, PLOD1, PLOD3, PLP2, PLS3, PLTP, PLVAP, PLXNB1, PLXNB2, PMF1, PMM1, PMP22, PMPCB, PMVK, PNISR, PNMA1, PNN, PNPLA2, PNRC1, PNRC2, PODN, POGZ, POLD2, POLD4, POLDIP2, POLDIP3, POLR2B, POLR2C, POLR2E, POLR2G, POLR2H, POLR2I, POLR2L, POLR3GL, POMP, POPDC2, PPA1, PPDPF, PPIA, PPIB, PPIC, PPL, PPM1G, PPP1CA, PPP1CB, PPP1CC, PPP1R11, PPP1R12A, PPP1R12B, PPP1R12C, PPP1R14A, PPP1R14B, PPP1R15A, PPP1R18, PPP1R7, PPP2CB, PPP2R1A, PPP2R5A, PPP2R5D, PPP4C, PPP5C, PPP6R1, PPT1, PQBP1, PRCC, PRDX1, PRDX2, PRDX3, PRDX5, PRDX6, PREB, PRELID1, PRELP, PRKACA, PRKAG1, PRKAR1A, PRKCSH, PRMT1, PRMT2, PRNP, PRPF19, PRPF31, PRPF6, PRPF8, PRR13, PRR14, PRRC2A, PRSS23, PRUNE2, PSAP, PSCA, PSD, PSMA1, PSMA3, PSMA6, PSMA7, PSMB1, PSMB10, PSMB3, PSMB4, PSMB5, PSMB6, PSMB7, PSMB8, PSMC1, PSMC3, PSMC4, PSMC5, PSMD1, PSMD13, PSMD2, PSMD3, PSMD4, PSMD6, PSMD7, PSMD8, PSME1, PSME2, PTBP1, PTGDS, PTGES3, PTGIS, PTGS1, PTMA, PTMS, PTOV1, PTP4A2, PTPN11, PTPN12, PTPRA, PTPRF, PTTG1IP, PUF60, PUM2, PXDC1, PXDN, PXN, PYCR2, PYGB, QRICH1, QSOX1, QTRT1, R3HDM4, RAB10, RAB11B, RAB12, RAB13, RAB14, RAB1A, RAB1B, RAB24, RAB2A, RAB31, RAB34, RAB5B, RAB5C, RAB5IF, RAB6A, RAB7A, RABAC1, RAC1, RAD21, RAD23A, RAD23B, RAF1, RAI2, RALB, RAMP1, RAMP2, RAN, RAP1A, RARRES1, RARRES2, RASL12, RASSF3, RBBP7, RBCK1, RBFOX2, RBL2, RBM10, RBM25, RBM3, RBM38, RBM39, RBM42, RBM5, RBM6, RBMS1, RBMX, RBPMS, RBPMS2, RBX1, RCAN2, RDH11, REEP5, RELA, REPIN1, RER1, RERE, RETREG2, REX1BD, REXO2, RFNG, RGCC, RGL2, RGS1, RGS2, RGS5, RHBDD2, RHBDF1, RHEB, RHOA, RHOB, RHOC, RHOG, RHOQ, RHOT2, RIC8A, RING1, RIOK3, RIPOR1, RNASE1, RNASE4, RNASEK, RNF10, RNF11, RNF114, RNF126, RNF145, RNF167, RNF181, RNF187, RNF5, RNH1, RNPS1, ROMO1, RPL10, RPL10A, RPL11, RPL12, RPL13, RPL13A, RPL14, RPL15, RPL17, RPL18, RPL18A, RPL19, RPL21, RPL22, RPL23, RPL23A, RPL24, RPL26, RPL27, RPL27A, RPL28, RPL29, RPL3, RPL30, RPL31, RPL32, RPL34, RPL35, RPL35A, RPL36, RPL36A, RPL36AL, RPL37, RPL37A, RPL38, RPL39, RPL4, RPL41, RPL5, RPL6, RPL7, RPL7A, RPL8, RPL9, RPLP0, RPLP1, RPLP2, RPN1, RPN2, RPS10, RPS11, RPS12, RPS13, RPS14, RPS15, RPS15A, RPS16, RPS17, RPS18, RPS19, RPS19BP1, RPS2, RPS20, RPS21, RPS23, RPS24, RPS25, RPS26, RPS27, RPS27A, RPS28, RPS29, RPS3, RPS3A, RPS4X, RPS4Y1, RPS5, RPS6, RPS7, RPS8, RPS9, RPSA, RRAGA, RRAS, RRBP1, RSL1D1, RSL24D1, RTCB, RTF2, RTL8A, RTL8C, RTN4, RUSC2, RUSF1, RXRB, S100A10, S100A11, S100A13, S100A16, S100A4, S100A6, S100A9, S100P, SAE1, SAFB, SAMHD1, SAP18, SARNP, SART1, SAT1, SAT2, SBDS, SCAF1, SCAMP2, SCAND1, SCAP, SCARA5, SCARB2, SCPEP1, SCRIB, SCYL1, SDC2, SDC3, SDC4, SDCBP, SDF4, SDHA, SDHB, SDHD, SEC11A, SEC13, SEC31A, SEC61A1, SEC61B, SEC61G, SELENBP1, SEMA4C, SERBP1, SERF2, SERINC1, SERINC3, SERP1, SERPINA3, SERPINB6, SERPINF1, SERPING1, SERPINH1, SET, SF1, SF3A1, SF3A2, SF3B1, SF3B2, SF3B4, SF3B5, SFPQ, SFRP2, SGCA, SGSM2, SGSM3, SGTA, SH3BGRL, SH3BGRL3, SH3GL1, SH3GLB2, SHARPIN, SHC1, SHFL, SHISA5, SIGMAR1, SIVA1, SKI, SKP1, SLC10A3, SLC12A4, SLC1A5, SLC22A17, SLC25A1, SLC25A11, SLC25A23, SLC25A28, SLC25A3, SLC25A38, SLC25A39, SLC25A5, SLC25A6, SLC29A1, SLC2A4RG, SLC35A4, SLC38A10, SLC38A2, SLC39A1, SLC39A7, SLC3A2, SLC44A2, SLC6A8, SLC75A1, SLPI, SLTM, SMARCC2, SMARCD2, SMDT1, SMG5, SMOC2, SMS, SMTN, SNAI2, SNCG, SND1, SNRNP200, SNRNP70, SNRPA, SNRPB, SNRPC, SNRPD2, SNRPD3, SNRPE, SNTA1, SNW1, SNX12, SNX17, SNX2, SNX21, SNX3, SNX9, SOCS3, SOD1, SOD2, SOD3, SON, SORBS1, SORBS3, SPARC, SPARCL1, SPATA20, SPCS1, SPCS3, SPEG, SPG21, SPIN1, SPINT2, SPNS1, SPON1, SPRY1, SPRYD3, SPSB3, SPTAN1, SPTBN1, SQSTM1, SRC, SREBF1, SREBF2, SRF, SRGN, SRM, SRP14, SRP68, SRP9, SRPX, SRRM1, SRRM2, SRRT, SRSF1, SRSF11, SRSF2, SRSF3, SRSF4, SRSF5, SRSF6, SRSF7, SRSF9, SSBP1, SSH3, SSNA1, SSR2, SSRP1, ST13, ST6GALNAC6, STAB1, STARD7, STAT2, STAT3, STAT5B, STAT6, STAU1, STING1, STIP1, STK25, STK38, STK40, STOM, STOML2, STRAP, STRN4, STT3B, STUB1, STX10, STX16, SUCLG1, SUGP2, SUMF2, SUMO1, SUMO2, SUMO3, SUN1, SUN2, SUPT16H, SUPT4H1, SUPT5H, SUPT6H, SURF1, SURF4, SVIL, SYNM, SYNPO, SYNPO2, SYPL1, SYVN1, SZRD1, TACC1, TADA3, TAF10, TAF15, TAF1C, TAF7, TAGLN, TAGLN2, TALDO1, TAPBP, TARDBP, TAX1BP3, TBC1D17, TBC1D9B, TBCA, TBCB, TBX2, TBX3, TCEAL1, TCEAL3, TCEAL4, TCEAL8, TCF25, TCIM, TCIRG1, TCP1, TEAD1, TEAD3, TECR, TERF2IP, TES, TEX261, TFE3, TGFB1, TGFB1I1, TGFBI, TGFBR2, TGFBR3, TGM2, TGOLN2, THAP7, THBS1, THOC7, THRAP3, THYN1, TIA1, TIMM13, TIMM23, TIMM44, TIMM8B, TIMMDC1, TIMP1, TIMP2, TIMP3, TINAGL1, TINF2, TJP2, TKT, TLE2, TLE5, TLN1, TM9SF2, TM9SF3, TMA7, TMBIM1, TMBIM6, TMED10, TMED2, TMED4, TMED9, TMEM109, TMEM115, TMEM120A, TMEM123, TMEM141, TMEM147, TMEM14C, TMEM176A, TMEM176B, TMEM179B, TMEM184B, TMEM203, TMEM204, TMEM205, TMEM214, TMEM219, TMEM230, TMEM248, TMEM256, TMEM259, TMEM43, TMEM50A, TMEM50B, TMEM54, TMEM59, TMOD1, TMSB10, TMSB4X, TMT1A, TMX2, TNFAIP2, TNFRSF14, TNFRSF1A, TNFSF12, TNIP1, TNK2, TNS1, TOB1, TOMM20, TOMM6, TOMM7, TOP2B, TPD52L2, TPI1, TPM1, TPM2, TPM3, TPM4, TPP1, TPRG1L, TPSAB1, TPST1, TPT1, TRA2A, TRA2B, TRABD, TRAF7, TRAM1, TRAPPC1, TRIM28, TRIM47, TRIM8, TRIP10, TRIP6, TRIR, TRMT112, TRPC4AP, TRPT1, TSC2, TSC22D1, TSC22D3, TSC22D4, TSPAN15, TSPAN4, TSPO, TSPYL1, TSPYL2, TSR2, TSR3, TTC1, TUBA1A, TUBA1B, TUBB, TUBB4B, TUBB6, TUBG2, TUFM, TWF2, TXLNA, TXN, TXN2, TXNDC5, TXNIP, TXNRD1, TYROBP, U2AF2, UAP1, UBA1, UBA52, UBA7, UBAP1, UBAP2L, UBB, UBC, UBE2A, UBE2B, UBE2D2, UBE2D3, UBE2E1, UBE2G2, UBE2H, UBE2I, UBE2L3, UBE2M, UBE2R2, UBE2V1, UBE2Z, UBL5, UBL7, UBP1, UBQLN1, UBTF, UBXN1, UBXN4, UBXN6, UCHL1, UFC1, UGP2, ULK1, UNC45A, UPF1, UPK1A, UQCR10, UQCR11, UQCRB, UQCRC1, UQCRC2, UQCRH, UQCRQ, USF1, USF2, USO1, USP11, USP22, USP5, USP7, UXT, VAMP2, VAMP3, VAMP5, VAMP8, VAPA, VASN, VASP, VAT1, VCL, VCP, VDAC1, VDAC2, VDAC3, VEGFA, VEGFB, VIM, VKORC1, VMA22, VMP1, VPS28, VPS29, VPS39, VPS4A, VPS51, VPS72, VWA1, VWF, WAC, WASF2, WBP1, WBP2, WDR1, WDR45B, WDR6, WDR82, WDR83OS, WFDC1, WFDC2, WFS1, WLS, WSB1, WWTR1, XAB2, XBP1, XRCC5, XRCC6, XRN2, YAP1, YBX1, YBX3, YIF1A, YIPF3, YKT6, YPEL3, YPEL5, YWHAB, YWHAE, YWHAG, YWHAH, YWHAQ, YWHAZ, ZBTB4, ZC3H7B, ZCCHC24, ZDHHC7, ZER1, ZFAND3, ZFAND5, ZFP36, ZFP36L1, ZFP36L2, ZFP91, ZFR, ZFYVE21, ZMAT2, ZMIZ2, ZMYND11, ZNF32, ZNF358, ZNF385A, ZNF395, ZNF703, ZNF768, ZRANB2, ZSWIM8, ZYX
Column: mmc2.xlsx-eTable_14_Gene_sets-Genes_expressed_greater_than_50_TPM_in_Bladder_in_GTEx_Analysis_2017-06-05_v8_RNASeQCv1_1_9_gene_median_tpm_gct_gz

Paper: PMC12933612 (part 2 of 2)
